Source: Rummagene, which extracts columns of genes from supplementary tables. Genes are given as human symbols even where the study used another organism, and not in the table's order.

Genes (47): CTSG, ADAMTS1, PTX3, PTPRC, SERPINE2, CCN2, CCDC80, EPYC, COL13A1, HMMR, FGF14, MAMDC2, APP, FGF1, FGF4, VCAN, TINAG, RPL22, PTN, CCL2, BGN, ITGAM, BMP7, FGFBP1, CD44, COL5A1, PCSK6, GPNMB, NLRP3, STAB2, PGLYRP4, LAYN, ZNF146, SBSPON, PRG4, CLEC7A, LYVE1, FGF10, FGF7, FN1, COMP, TNFAIP6, DCN, PLA2G5, BCAN, NDNF, MPO
Column: pone.0040423.s003.docx-0-Gene
Caption: an enrichment of growth factor response (Table S1), extracellular matrix (Table S2), and patterning (**Table S3**)  Genes present in the “Pattern Binding (GO:0001871)” gene ontology category. (DOCX)  Click here for additional data file

Genes (132): IFNA14, CTSK, IL33R, HYAL1, IL13RA2, CKLF, IL19, CRLF1, PCOLCE, FN1, FGF18, WNT5A, IFNL2, BMP8B, IL18, PRSS33, MEP1B, VCAN, PMCH, KIT, BMP15, SULF1, FAM3B, GSN, LRRC17, IL33, CNTF, EGFR, UTS2, TNFSF13B, TGFBI, FGF1, C1QTNF2, TGFB3, IGFBP7, FRZB, MASP1, SFRP4, ABI3BP, CCL3L3, IL17D, CFH, IFNA7, SFN, NUCB2, TAC3, SPP1, HPX, ANGPTL1, OGN, ADAM9, AFP, COL1A2, CCL13, IL7, LY96, CFHR1, VCAM1, COL3A1, PCSK6, SPN, TFF1, COL14A1, DLK1, GDF11, MIF, PTHLH, CCL27, CD109, SERPINE2, SRGN, IL1B, SFRP2, CLEC3B, CXCL8, ASIP, HGF, ERBB3, TNFSF9, TFPI, FGF10, MGP, FBN1, CXCL2, HMGB1, CTSZ, FGF7, CCL2, BCHE, CCL18, DKK2, TNFSF4, IL6ST, STC1, DEFA6, BMP5, KITLG, FGFBP1, COMP, HSPD1, CCN2, SEMA3C, SERPINA1, PSPN, PTN, DCN, CTSG, CCL4, BMP7, CCL3L1, LUM, SLIT1, SCRG1, NDP, CCL3, MYOC, PXDNL, LOXL4, MPO, SCG2, IFNA17, DKK3, IFNL1, TNF, SOSTDC1, FBLN1, TWSG1, AKR1B1, COL1A1, IGFBP6, SERPINE1, GH1
Column: pone.0040423.s002.docx-0-Gene
Caption: In macrodactyly, there was an enrichment of growth factor response (Table S1), extracellular matrix (**Table S2**)  Genes present in the “Extracellular Space (GO:0005615)” gene ontology category. (DOCX)  Click here for additional data file

Genes (6): WNT5A, CTNNB1, WNT2, FEZ1, TGFB3, COL1A1
Column: pone.0040423.s001.docx-0-Gene
Caption: ontology categories (Table 2). In macrodactyly, there was an enrichment of growth factor response (**Table S1**)  Genes present in the “Response to Growth Factor Stimulus (GO:0070848)” gene ontology category. (DOCX)  Click here for additional data file

Paper: PMC3407187
